Paper: PMC8476335
Source: Rummagene, which extracts columns of genes from supplementary tables. Genes are given as human symbols even where the study used another organism, and not in the table's order.

Column: WJG-27-6004.nxml--Unnamed_0
Caption: act as scaffolding proteins that can connect multi-subunit enzymatic complexes with a particular genomic region[**3**]  Different enzymes and plant homeodomain finger domainHistone demethylation enzymeKDM2AKDM4A-CKDM5APHD2PHD3KDM5BKDM5CPHF8(KDM7subfamily)Histone methylation enzymePHD4KMT2CKMT2DKMT2E
Genes (10): KMT2C, KDM2A, KDM5A, EGLN3, KMT2E, KMT2D, P4HTM, KDM5C, EGLN1, KDM5B

Column: WJG-27-6004.nxml--Unnamed_1
Genes (8): KDM7A, KDM1A, KDM4A, KDM6A, KDM4D, KDM6B, KDM2B, KDM4B
